Paper: PMC5930939
Source: Rummagene, which extracts columns of genes from supplementary tables. Genes are given as human symbols even where the study used another organism, and not in the table's order.

Column: 13046_2018_Article_768.nxml--Gene
Caption: this miRNA. MiR-22 expression was correlated to specific targets, experimentally validated, selected by miRTarBase [**3**]  miR-22 validated targets from TCGA data set anti-correlation analysisCDK6CDKN1ALONP2TFRCZNF460
Genes (5): LONP2, CDKN1A, TFRC, CDK6, ZNF460
